Paper: PMC9894672
Gene lists read by software from the paper's tables and supplementary files (Rummagene). Names were converted to human gene symbols, whatever the organism studied; row order is not kept.

Column: 41467_2023_36109_MOESM3_ESM.xlsx-Supplementary_Figure_S3-Unnamed_19; 41467_2023_36109_MOESM3_ESM.xlsx-Supplementary_Figure_S3-Unnamed_23
Genes (14): CCL2, IL10, IL6, IL18, CCL4, IL5, VEGFA, IL2, IL4, CCL3, IL13, IL1RN, IL17A, IL15
